Paper: PMC5546722
Gene lists read by software from the paper's tables and supplementary files (Rummagene). Names were converted to human gene symbols, whatever the organism studied; row order is not kept.

Column: pone.0182610.s001.xlsx-H1-Ea-La_mut-Unnamed_2
Caption: found in BRCA1 gene and one SNV associated with breast cancer risk in BRCA2 (**S1 Table**)  Sequence variants (nonsynonymous, frameshift and splicing) found in MT1 and three different passages of OVDM1 by sequencing of 197 cancer-related genes.(XLSX)  Click here for additional data file
Genes (49): ABL1 ALK APC BCAN BRCA1 BRCA2 CA9 CALU CYP1A1 DCC DKK3 DMBT1 DPYD EGF EGFR ERBB2 FLT3 GATA2 GRP HIVEP3 HNF1A JAK3 KIT MKI67 MLH1 MSH2 MSH6 MUC17 MUTYH NAT2 NES NOTCH1 NOTCH2 PBRM1 PDZD4 PGR PMS2 PTCH1 RET RPS15 RUNX1 SDHB SETD2 SLC49A4 SMARCB1 TET2 TP53 TSHR ZNF135

Column: pone.0182610.s004.xlsx-Sheet1-Unnamed_10
Caption: changed in MTs and OVDM1-P3 samples compared to normal ovarian cell lines and tissues (**S4 Table**)  Genes identified by BRB-ArrayTools class comparison of MT1 and OVDM1-P3 vs Ov Norm.(XLSX)  Click here for additional data file
Genes (2131): AADAT AAK1 ABAT ABCA8 ABCA9 ABCB1 ABCB7 ABCD4 ABHD16A ABHD17A ABHD6 ABI2 ABRAXAS1 ABRAXAS2 ABT1 ACAD8 ACADSB ACAP1 ACBD3 ACBD5 ACIN1 ACOT8 ACP1 ACTN1 ACTR2 ACVR2B ADAMTS1 ADARB1 ADCK2 ADCY6 ADD3 ADGRL2 ADPGK AGAP1 AGAP4 AGAP5 AGO3 AGO4 AGPAT4 AGPAT5 AHCYL1 AHNAK2 AIP AKAP1 AKAP13 AKAP7 AKAP8L AKNA AKR1A1 AKR1C1 AKR1C2 ALCAM ALG10B ALG12 ALG13 ALKBH2 ALKBH7 ALOX5AP ALPK3 ALS2CL ALYREF AMACR AMFR AMPD3 ANAPC5 ANKLE2 ANKRD11 ANKRD17 ANKRD27 ANKRD36 ANKRD37 ANP32A ANP32E ANXA1 AOX1 AP3D1 AP3M2 APAF1 APCDD1L APEX1 APOBEC3F APOC1 APOE APOL2 APOL3 APOL6 APOOL APPL1 AQP3 AQR ARB2A AREG ARF1 ARF6 ARFGEF2 ARGLU1 ARHGAP17 ARHGAP21 ARHGAP25 ARHGAP26 ARHGAP32 ARHGAP5 ARHGEF10 ARID1A ARID4B ARIH1 ARIH2 ARL4C ARL6IP5 ARLN ARMC5 ARMCX6 ARPC2 ARPC5L ARRB1 ARSK ARX ASH1L ASPM ASRGL1 ASS1 ASXL1 ATAD2 ATAD3B ATF3 ATF6 ATF7 ATG16L2 ATP1A1 ATP23 ATP2A3 ATP2B1 ATP2C2 ATP5PO ATP6V0E1 ATRN ATRX ATXN1L ATXN7L1 AXIN1 B2M B3GNT3 B3GNT5 B4GALT1 B4GALT5 BABAM1 BACE1 BAG4 BAGE BARD1 BBX BCAS1 BCAT1 BCL10 BCL2L11 BCL2L2 BCL6 BCLAF1 BCOR BDH2 BEST1 BHLHE40 BICD2 BID BKGD BLM BLVRA BMP1 BMP2 BMP4 BMP6 BMP8B BMPR2 BNC2 BNIP3 BNIP3L BOD1L1 BORCS5 BPHL BPNT1 BRCC3 BRD2 BRD3 BRD7 BRWD3 BST2 BTG2 BTG3 BUB1 BUB1B BUD13 C11orf71 C12orf57 C14orf132 C1QL1 C1R C21orf58 C2orf68 C2orf72 C4A C5orf24 C5orf34 C5orf46 CA9 CACHD1 CACNA1I CACUL1 CADPS2 CALD1 CALM1 CAMK1D CAMK2G CAMK2N1 CAMSAP2 CAMTA1 CAND2 CAPRIN1 CARD6 CASP2 CASP8AP2 CAST CAT CBFA2T2 CBL CBR4 CBX2 CBX3 CBX5 CCAR2 CCDC167 CCDC174 CCDC18 CCDC186 CCDC34 CCDC47 CCDC59 CCDC69 CCDC8 CCDC85A CCL5 CCN4 CCNB2 CCND1 CCNI CCNL1 CCNL2 CCNT1 CCPG1 CCS CCSER2 CCT3 CCZ1B CD109 CD300LF CD40 CD55 CD93 CDC123 CDC25C CDC27 CDC42BPA CDC45 CDC5L CDCA2 CDCA7 CDIPT CDK1 CDK12 CDK14 CDK2 CDK3 CDK9 CDKN1C CDKN2A CDKN2AIP CDKN3 CDS2 CEBPD CEBPG CELF1 CELSR1 CENPA CENPE CENPF CENPK CENPL CENPN CENPU CENPW CEP152 CEP170 CEP290 CEP295 CEP350 CEP57 CEP70 CEP76 CEP85 CEP89 CERS6 CES2 CFAP263 CFAP410 CFB CFLAR CHAF1A CHCHD7 CHD1 CHD2 CHD4 CHD7 CHD8 CHFR CHIC1 CHIC2 CHKA CHLSN CHML CHMP1B CHMP4B CHRNB1 CHURC1 CIAO1 CIART CILP2 CIMAP1B CINP CIRBP CISD1 CKAP5 CKB CKS1B CKS2 CLASP1 CLCC1 CLCN4 CLDN3 CLDND1 CLIC3 CLIP4 CLK2 CLMN CLNS1A CLPX CLU CMC4 CMTM3 CMTM6 CMTM7 CMTM8 CNDP2 CNN3 CNOT1 CNOT10 CNOT7 CNOT9 CNPY4 COA3 COA8 COCH COIL COL12A1 COL18A1 COL1A2 COL22A1 COL23A1 COL26A1 COL27A1 COL3A1 COL4A1 COL5A2 COL6A1 COL6A3 COL7A1 COL8A2 COP1 COPB2 COPG1 COPS7B COQ3 COQ7 COX16 COX17 COX18 CPAP CPE CPED1 CPNE1 CPSF1 CPT1B CPT2 CPXM2 CREM CRIP2 CRLS1 CRTC2 CRYGS CSAD CSDE1 CSE1L CSNK1E CSNK1G1 CSNK1G2 CSNK2A1 CSPG5 CSRP2 CSTF3 CTBP2 CTDSPL2 CTHRC1 CTNNBIP1 CTSB CTSV CUL2 CXCL12 CXCL2 CXXC5 CYB561 CYB5B CYBA CYC1 CYCS CYP24A1 CYP2U1 CYP4V2 CYRIB DARS1 DBNDD2 DCAF1 DCAF16 DCAF5 DCAF6 DCAF7 DCPS DCTN6 DCUN1D4 DDI2 DDIAS DDR1 DDT DDX11 DDX21 DDX23 DDX24 DDX39A DDX54 DDX55 DEAF1 DELE1 DEPDC1 DEPDC7 DEPP1 DGKD DHFR DHRS1 DHRS7 DHTKD1 DHX30 DHX32 DHX35 DHX8 DHX9 DIAPH1 DIAPH2 DIO2 DIS3 DKC1 DLD DLG1 DLG4 DLG5 DLGAP4 DLGAP5 DMAC2L DMAP1 DMD DNAAF19 DNAAF2 DNAH14 DNAJA2 DNAJB9 DNAJC17 DNAJC18 DNAJC7 DNASE2 DNMT1 DNMT3A DNTTIP1 DOCK9 DOK1 DPM1 DPM2 DPP4 DPP7 DR1 DSC2 DSG2 DSN1 DST DTNA DTX3 DUSP1 DUSP10 DUSP2 DUSP6 DUT DYNC1H1 DYNC1I1 DYNLRB1 DYRK2 E2F8 EBAG9 EBPL ECSCR ECT2 EDEM3 EDF1 EDN1 EEF1D EEF1E1 EEF2 EEIG2 EFCAB11 EFNA4 EGR1 EHBP1 EHBP1L1 EHMT1 EID1 EIF1 EIF2AK1 EIF2S2 EIF3A EIF4A1 EIF4A3 EIF4EBP2 EIF4G3 EIF5 EIF5A ELAC1 ELAVL1 ELAVL3 ELF1 ELOVL5 EMC4 EMILIN1 EML4 EMP1 EMP2 EMSY ENO1 ENTPD2 ENY2 EPB41L4A EPC1 EPHA2 EPHB2 EPM2A EPN2 EPPK1 EPYC ERAP2 ERBB2 ERC1 ERCC6L ERG28 ERGIC2 ERGIC3 ERICH1 ERRFI1 ESCO1 ESPL1 ETFA ETV3 ETV6 EVI5 EVL EWSR1 EXOSC2 EXOSC3 EXOSC5 EZH2 FAABTP FABP2 FAF2 FAM111B FAM114A1 FAM120A FAM133B FAM161A FAM168A FAM181A FAM193A FAM193B FAM50A FANCD2 FANCI FAR1 FASTKD2 FBLIM1 FBLN1 FBN1 FBXL12 FBXL17 FBXL18 FBXO28 FBXO32 FBXO44 FBXO45 FBXO5 FBXO8 FBXO9 FEN1 FERMT2 FEZ2 FGB FGD6 FGF7 FGFR1OP2 FGG FIRRM FLII FLT1 FN1 FNDC1 FNDC3B FNTA FOLR1 FOS FOSB FOSL2 FOXC1 FOXF2 FOXN3 FOXO4 FOXRED1 FPR1 FRMD4A FRYL FTO FUNDC2 FUS FUT7 FXR1 FYN FYRD1 FZD2 G2E3 GABBR1 GABPA GADD45B GALNT1 GALNT12 GALNT5 GAPVD1 GART GAS6 GATA3 GATAD1 GATC GBP4 GCHFR GEMIN8 GFER GFOD1 GFUS GGA1 GGA2 GGACT GGNBP2 GINS4 GIT2 GJC1 GLG1 GLRX3 GLS GLT8D2 GMEB1 GNA11 GNAL GNAQ GNAS GNG12 GNL3 GOLGA2 GOLGA8A GOLGA8B GON4L GON7 GOPC GPAT2 GPATCH4 GPC6 GPHN GPR137B GPR137C GPR161 GPR180 GPRASP2 GPX3 GRAMD1A GRAMD4 GRB10 GRHL1 GRHL3 GRN GRSF1 GSK3B GSN GTF2F1 GTF2H2 GTF2H4 GTSE1 GULP1 GXYLT1 GYG1 H2AC18 H2AX H2AZ1 H2AZ2 H2BC9 H3-3A H3-3B HACD2 HAPSTR1 HAS3 HAUS7 HAUS8 HAX1 HBEGF HDAC3 HDAC5 HDAC6 HDC HDGFL3 HDLBP HECTD1 HELLS HELZ HES1 HES4 HES6 HEXA HEXD HFE HIC2 HIKESHI HILPDA HINT1 HIP1 HIPK2 HIVEP2 HKDC1 HM13 HMBOX1 HMGB1 HMGB3 HMGXB4 HNMT HNRNPA1 HNRNPA2B1 HNRNPA3 HNRNPAB HNRNPC HNRNPL HNRNPM HOOK2 HOXA9 HOXB13 HOXB7 HOXD8 HP1BP3 HPRT1 HRH1 HRK HS6ST1 HSBP1 HSP90AA1 HSP90AB1 HSP90B1 HSPA1A HSPA1B HSPD1 HSPE1 HTATSF1 HUWE1 HYCC2 IBA57 ID1 ID2 IDH2 IFFO1 IFI16 IFI27 IFI6 IFITM1 IFITM2 IFNGR2 IFT25 IFT43 IFT57 IGF1R IGF2 IGF2BP2 IGFALS IGFBP2 IGFBP7 IGHMBP2 IGL IKZF4 IL13RA1 IL18BP IL1RAP IL27RA IL34 ILF2 ILF3 ILKAP ILRUN IMPDH2 ING1 ING4 INHBA INHBB INO80C INPP5D INPP5E INPPL1 INSR INTS11 INTS3 INTS7 INVS IP6K2 IQGAP1 IRF2BP2 IRF7 IRF9 ISG15 ISG20L2 ISY1 ITCH ITFG1 ITGA6 ITGB1 ITGB1BP1 ITGB4 ITPA ITPR3 ITPRIPL2 ITSN1 IWS1 JAG2 JAK1 JDP2 JMJD1C JMJD7 JTB JUN JUNB KAT2A KAT6A KATNBL1 KCNA5 KCNE3 KCNE4 KCNK10 KCNMB4 KCNN4 KCTD1 KCTD14 KDM1A KDM3B KDM4A KDM4B KDM6B KHDRBS1 KHNYN KIAA1217 KIAA1549 KIDINS220 KIF14 KIF15 KIF18A KIF1A KIF20A KIF23 KIF2C KIF5C KIFC2 KIRREL1 KLC1 KLF13 KLF4 KLF5 KLF6 KLHDC4 KLHL13 KLHL20 KLK15 KLK3 KMT2A KMT2C KMT2E KNL1 KNSTRN KNTC1 KPNA3 KPNB1 KRAS KRI1 KRR1 KRT17 KRT6B KRT8 KRT81 L3MBTL1 LAGE3 LAMA2 LAMA5 LAMB1 LAMB3 LAMTOR2 LAS1L LDB1 LDLR LEMD2 LGALS3 LGALS8 LIG1 LIMS1 LLGL1 LMCD1 LMO4 LNPK LONP2 LPAR1 LPCAT4 LPGAT1 LPIN2 LPP LRCH1 LRCH3 LRFN5 LRIG2 LRP8 LRRC27 LRRC42 LRRFIP1 LRRN4CL LSG1 LSM14B LSM3 LSM4 LSM5 LSM7 LSR LTBP1 LTBP3 LTK LUC7L2 LUZP1 LYAR LYN LYNX1 LYRM1 LYRM2 LYRM9 LYSET LZIC LZTS2 M6PR MACF1 MACROH2A1 MAD2L1 MAD2L2 MAFB MAGED2 MAGEE1 MAGEL2 MAML2 MANSC1 MAP3K1 MAP3K5 MAP3K6 MAP3K8 MAP4 MAP4K5 MAP7D3 MAPK8IP3 MAPKAPK5 MARK1 MARK2 MARK3 MASTL MATR3 MBD4 MBNL1 MBOAT2 MBP MBTD1 MCAM MCEE MCF2L MCL1 MCM2 MCM3 MCM4 MCM6 MCM7 MCM8 MCUR1 MDK MEAK7 MECOM MED1 MED13L MED14 MED19 MED28 MED30 MED6 MED7 MEF2A MEF2C MEF2D MEIS1 MELK MEST METAP2 METRNL METTL17 MEX3A MEX3D MFAP2 MFSD6 MGA MGME1 MIA2 MICAL2 MICALL2 MIER1 MIF MIF4GD MIGA1 MIIP MIS18BP1 MIX23 MKI67 MKLN1 MKNK2 MLEC MLLT10 MLPH MMP11 MMP23B MMP25 MNAT1 MOB1A MORC2 MORF4L1 MORF4L2 MOV10 MPC2 MPDZ MPHOSPH9 MPI MRE11 MRPL13 MRPL14 MRPL17 MRPL22 MRPL24 MRPL27 MRPL30 MRPL35 MRPL42 MRPL47 MRPL57 MRPS10 MRPS11 MRPS18B MRPS26 MRTO4 MSH2 MSH6 MSL3 MSLN MSRB3 MTAP MTCL2 MTDH MTERF4 MTF2 MTPAP MTREX MTRFR MTUS1 MUC13 MUC3B MUC4 MX1 MX2 MXD4 MXI1 MXRA5 MYC MYL12A MYLIP MYNN MYO15B MYO19 MZF1 MZT2B NAA15 NAA25 NAA30 NAA38 NAA40 NAGK NAMPT NAP1L1 NAP1L2 NAP1L3 NARF NASP NBEAL1 NBN NBPF14 NBPF15 NCAPD3 NCAPH NCK2 NCOA3 NCOA6 NCOR1 NDN NDUFA12 NDUFA3 NDUFA7 NDUFAB1 NDUFB4 NDUFB6 NDUFB8 NDUFB9 NDUFC2 NDUFS1 NDUFS2 NDUFS5 NECTIN4 NEDD8 NEDD9 NEK2 NEK3 NEMF NET1 NEURL1B NFAT5 NFE2L2 NFIA NFIB NFKBIA NFKBIZ NFRKB NFYB NFYC NGDN NGFR NHERF1 NHP2 NIFK NIPBL NIT1 NLGN1 NLGN2 NLK NLRC5 NME2 NMU NNMT NOC2L NOL7 NOL9 NOLC1 NOP10 NOP16 NOP53 NOP56 NOX4 NPAT NPB NPC2 NPEPPS NPFF NPHP1 NPM1 NPR1 NPR3 NPTXR NR2F1 NR4A1 NR4A2 NRCAM NRDE2 NREP NRG1 NRXN2 NSD2 NSD3 NSDHL NSMCE4A NSUN4 NTAN1 NTAQ1 NTPCR NUAK1 NUCKS1 NUCLEOLIN NUDT3 NUF2 NUFIP2 NUMB NUP205 NUP210 NUP37 NUP50 NUSAP1 NUTF2 OAS1 OAS2 OAS3 ODF2L OGFOD1 OGT OIP5 OLFML2A OPA1 ORAI2 ORMDL1 OSBPL8 OSER1 OSGIN1 OSTF1 OTUD3 OTUD4 OXR1 P3H1 PABPC1 PABPC1L PABPC3 PABPN1 PACS2 PAEP PAK1 PALLD PALM2AKAP2 PAPOLA PAQR6 PARD3 PARD6A PARP2 PARP6 PARP9 PARPBP PBDC1 PBK PBRM1 PBX2 PCBP1 PCBP2 PCDH7 PCED1A PCED1B PCID2 PCLAF PCNX3 PDCD4 PDCD5 PDCL3 PDE8A PDGFA PDIA4 PDIA5 PDLIM3 PDLIM7 PDRG1 PDSS2 PDXDC1 PDXK PEBP1 PECR PELI1 PER1 PERP PEX3 PFDN2 PFDN4 PFDN6 PGAP2 PGAP4 PGK1 PHACTR2 PHACTR4 PHC2 PHC3 PHF10 PHF20 PHF21A PHF5A PHYKPL PI3 PIAS1 PIGO PIGP PIGT PIGU PIGV PIGY PIK3CA PKNOX1 PKP4 PLA2G12A PLA2R1 PLAGL1 PLAUR PLCB4 PLCD1 PLCG1 PLEKHA1 PLEKHA2 PLEKHG6 PLK2 PLK3 PLK4 PLOD2 PLPBP PLPP2 PLPP3 PLXNA2 PLXNA4 PLXNB1 PMAIP1 PMEPA1 PNPLA8 POLD1 POLD3 POLE POLE2 POLQ POLR1D POLR1H POLR2H POLR2J2 POLR2K POP5 POU6F1 PPA2 PPARA PPFIBP1 PPIB PPIC PPIG PPIH PPM1A PPP1R16A PPP1R3E PPP2R2A PPP2R5C PPP2R5E PPP3CB PPP4R3A PPP6C PPP6R3 PRC1 PRDM2 PRDX1 PRDX4 PRELID2 PRELID3A PREX1 PRKAB2 PRKCD PRKCE PRKCI PRKDC PRKRA PRKX PRMT2 PRODH2 PROS1 PRPF18 PRPF31 PRPF38A PRPF4 PRPF40A PRPF40B PRPF6 PRR5L PRR7 PRRC2C PRSS1 PRSS22 PRXL2C PSEN2 PSENEN PSIP1 PSMA1 PSMA7 PSMB1 PSMB2 PSMB3 PSMC1 PSMC3 PSMD10 PSMD4 PSMD9 PSRC1 PTAR1 PTBP1 PTBP3 PTGER3 PTGES3 PTGR1 PTGR3 PTGS2 PTMA PTN PTOV1 PTPDC1 PTPN1 PTPN2 PTPN3 PTPN4 PTPN9 PTPRA PTS PTTG1 PUDP PUM1 PUM3 PURA PWP1 PWP2 PWWP2B PXDN PXMP4 QKI QTRT1 RAB12 RAB14 RAB15 RAB2A RAB31 RAB3IP RABGGTB RABL3 RABL6 RAC1 RACK1 RAD21 RAD23B RAD51AP1 RAD54L RAD54L2 RAD9A RALBP1 RALGAPB RALY RAMAC RAN RANBP1 RANBP9 RAPH1 RARA RASEF RASGRP2 RASL10A RASSF8 RB1CC1 RBAK RBFA RBFOX1 RBFOX2 RBKS RBM10 RBM14 RBM15B RBM17 RBM22 RBM25 RBM27 RBM39 RBM5 RBM8A RBMS1 RBPMS RBX1 RCN2 RDH11 RDH13 RECQL RECQL4 REEP5 REL REV1 REXO1 REXO2 RFC2 RFC4 RFC5 RFX7 RGL3 RGPD1 RGS17 RHEB RHOBTB2 RHOBTB3 RIDA RIF1 RING1 RIOK3 RIPOR3 RIT1 RLF RLIM RNF114 RNF135 RNF145 RNF213 RNF24 RNF8 RNLS ROR1 RPA3 RPL10 RPL10A RPL11 RPL13 RPL13A RPL14 RPL17 RPL29 RPL3 RPL30 RPL35 RPL37 RPL5 RPL8 RPLP0 RPN2 RPP40 RPS14 RPS15A RPS5 RPS6 RPS7 RPS8 RRBP1 RSF1 RSRC1 RUFY1 RUFY2 RUNDC3B RUNX1 RUNX3 RYBP S100A10 SAAL1 SACK1D SAFB SAMD11 SAMHD1 SAMM50 SAP18 SAR1A SARAF SBNO1 SBNO2 SCAF11 SCAF4 SCAND1 SCAPER SCARA3 SCARF2 SCCPDH SCFD2 SCG2 SCML1 SCNN1A SEC13 SEC22C SEC24D SEC31A SEC61B SEC63 SEL1L SELENOH SELENOP SEMA3F SEMA4C SEMA5B SERBP1 SERF1B SERF2 SERP2 SERPINA1 SERPINB6 SERPINE1 SESTD1 SET SETD2 SETD5 SETDB1 SETX SF3B1 SFI1 SFMBT1 SFR1 SFSWAP SFTPC SFXN1 SFXN3 SFXN4 SGO1 SH2B1 SH3BP2 SH3RF2 SIAH1 SIGLEC11 SIK1 SIKE1 SIMC1 SIN3A SINHCAF SKIL SLAIN2 SLBP SLC11A2 SLC13A3 SLC16A3 SLC22A6 SLC24A3 SLC25A29 SLC25A3 SLC25A37 SLC25A44 SLC25A5 SLC26A2 SLC27A3 SLC35E1 SLC38A1 SLC38A9 SLC43A2 SLC44A1 SLC48A1 SLC4A4 SLC52A3 SLC71A2 SLCO3A1 SLIRP SLIT2 SLPI SMAD1 SMAD5 SMARCA2 SMARCA4 SMARCC1 SMARCC2 SMARCD1 SMC3 SMC4 SMC5 SMCHD1 SMG7 SMIM11 SMIM3 SMIM8 SMPD3 SMYD2 SNAP25 SNRNP200 SNRNP40 SNRPA1 SNRPB SNRPB2 SNRPC SNRPD1 SNRPD2 SNRPF SNUPN SNW1 SNX1 SNX3 SOCS7 SON SOS2 SOWAHC SOX4 SOX5 SOX7 SOX8 SP1 SP110 SP4 SPACA6 SPAG4 SPAG5 SPAG7 SPATS2 SPC25 SPEF1 SPEG SPEN SPIN1 SPIN3 SPIRE2 SPOP SPRR2B SPTLC2 SQLE SQSTM1 SRC SRCAP SREK1 SREK1IP1 SRGAP2C SRGN SRP72 SRRM2 SRSF10 SRSF3 SRSF4 SRSF6 SRSF7 SRSF9 SSBP1 SSBP4 SSC4D SSH1 SSR3 SSRP1 SSUH2 ST3GAL1 ST3GAL6 ST6GALNAC5 ST7L STAB1 STAR STAT3 STAT5B STEEP1 STK17B STK4 STMN1 STMP1 STOML2 STRADB STRN3 STX16 STX7 SUB1 SUCNR1 SUGCT SUGP2 SULF1 SULF2 SUMO1 SUMO4 SUPT16H SUPT20H SUZ12 SVBP SVIL SWI5 SYNCRIP SYNE2 SYNJ2BP SYNRG SYTL1 SYTL2 TACC1 TADA2B TAF1 TAF11 TAF15 TAF1A TAF1B TAF1D TAF2 TAF4B TAF9B TANC2 TANK TBC1D16 TBC1D31 TBC1D4 TBC1D7 TBCB TBL1XR1 TBX5 TCAF1 TCAP TCEA2 TCEANC2 TCF15 TCF3 TCF4 TCP1 TCP11L2 TDG TDP1 TDRD12 TEAD1 TEAD2 TENT5B TENT5C TERF2IP TES TET1 TEX11 TFAM TFG TFRC TGFBRAP1 TGIF1 TGIF2 TGM2 TGOLN2 THAP6 THBS1 THBS3 THEM4 THEM6 THEMIS2 THOC2 THOC6 THRA THRAP3 THUMPD3 THYN1 TIAL1 TIMM17A TIMM8B TIMMDC1 TIMP3 TLCD3B TLE1 TLK1 TM2D1 TM4SF1 TM6SF1 TM9SF3 TMCO6 TMED10 TMED4 TMED8 TMEFF1 TMEM106C TMEM109 TMEM132B TMEM151B TMEM160 TMEM164 TMEM167A TMEM169 TMEM170A TMEM231 TMEM258 TMEM33 TMEM39A TMEM41A TMEM43 TMEM8B TMPRSS13 TMT1B TMTC3 TNC TNFAIP2 TNFRSF10A TNFRSF10C TNFRSF6B TNFSF4 TNIK TNNI3 TNNT1 TNPO2 TNRC18 TNRC6B TNS2 TNXB TOB2 TOMM5 TOP1 TOPORS TOX4 TPI1 TPK1 TPM1 TPR TPRKB TRA2B TRADD TREM2 TRIB2 TRIM2 TRIM27 TRIM29 TRIM38 TRIM59 TRIM68 TRIO TRMT112 TRPS1 TSEN54 TSFM TSHZ1 TSHZ2 TSLIG3B TSN TSPAN10 TSPAN13 TSPAN14 TSPAN18 TSR1 TTBK2 TTC17 TTC3 TTC39C TTC4 TTF1 TTK TUBB2B TUBD1 TUBGCP6 TUT4 TUT7 TXN TXN2 TXNDC12 TXNDC15 TXNDC5 TXNRD2 TYMP TYMS TYRP1 U2AF1 U2AF1L4 UBAP1 UBAP2 UBASH3A UBC UBE2C UBE2E1 UBE2E3 UBE2F UBE2J2 UBE2K UBE2L3 UBE2N UBE2Q1 UBE2QL1 UBE2R2 UBE2S UBE2T UBE3A UBN1 UBQLN1 UBR1 UBXN2A UBXN4 UBXN7 UCKL1 UGGT1 UGGT2 UMPS UNC5B UPF1 UPF3A UQCC6 UQCR10 UQCRC1 UQCRFS1 UQCRH USP1 USP10 USP2 USP28 USP34 USP36 USP4 USP53 USP9X UTP20 UTP23 UTP6 VAMP8 VASH2 VCAN VEGFA VGLL4 VHL VILL VIM VKORC1L1 VMP1 VPS13A VPS29 VPS50 VPS72 VPS8 VRTN VSIR VSTM4 WAC WARS2 WASF2 WASL WDR41 WDR45B WDR48 WDR73 WDR82 WDR83OS WEE1 WLS WNK1 WNT2B WRAP73 WSB1 WWP2 WWTR1 XAF1 XAGE1B XPC XPO5 XPO7 XRN2 YAP1 YBX1 YBX3 YEATS2 YPEL1 YTHDC1 YWHAB YWHAH YY1 ZAP70 ZBED1 ZBTB1 ZBTB35 ZBTB38 ZBTB4 ZC3H11A ZC3H12C ZC3H15 ZCCHC24 ZCCHC7 ZCRB1 ZDHHC13 ZDHHC20 ZDHHC21 ZEB1 ZFAND3 ZFHX4 ZFP36 ZFP36L2 ZFP69B ZFP91 ZFR ZHX1 ZMIZ2 ZMYM2 ZMYM5 ZMYND8 ZNF138 ZNF148 ZNF182 ZNF195 ZNF207 ZNF217 ZNF22 ZNF251 ZNF254 ZNF256 ZNF281 ZNF324 ZNF331 ZNF347 ZNF395 ZNF419 ZNF507 ZNF513 ZNF514 ZNF532 ZNF536 ZNF551 ZNF566 ZNF567 ZNF585A ZNF587 ZNF589 ZNF598 ZNF609 ZNF622 ZNF638 ZNF649 ZNF652 ZNF654 ZNF655 ZNF667 ZNF677 ZNF682 ZNF684 ZNF706 ZNF708 ZNF75A ZNF75D ZNF814 ZNF827 ZNF830 ZNF875 ZNF93 ZNG1E ZRANB2 ZSCAN30 ZSWIM5 ZSWIM7 ZSWIM8 ZSWIM9 ZWILCH ZXDC
